Paper: PMC9526148 (part 2 of 4)
Source: Rummagene, which extracts columns of genes from supplementary tables. Genes are given as human symbols even where the study used another organism, and not in the table's order.

Column: mmc3.xlsx-beta_human_marker_conservation-Supplementary_Table_2C_Conservation_of_human_enriched_marker_genes_in_beta_cells
Caption: Supplementary_Table_3Enriched marker genes of endocrine cell types and their conservation
Genes (1529): AACS, AARD, AASDH, ABAT, ABCA2, ABCA3, ABCA5, ABCC8, ABCG1, ABHD10, ABHD17B, ABHD3, ABHD4, ABHD6, ABLIM2, ABR, ABRACL, ABTB1, ACADSB, ACAP1, ACAT1, ACLY, ACP6, ACSL1, ACSS2, ACTC1, ACVR1B, ACVR1C, ADAMTS2, ADAMTS5, ADAMTSL2, ADGRG1, ADI1, ADM, ADPRM, ADSS1, AGBL5, AGGF1, AGT, AGTPBP1, AHR, AK4, AKAP7, AKT3, AKTIP, ALDH6A1, ALDOC, ALKBH5, ALKBH7, ALOX5, AMIGO1, AMPD2, AMPD3, AMPH, AMZ2, ANAPC16, ANGEL1, ANGPTL2, ANKMY2, ANKRA2, ANKRD10, ANKRD37, ANKRD39, ANKRD42, ANKRD6, ANKRD9, AOPEP, AP3B1, APBB2, APOBEC2, APOM, AQP11, ARFGEF2, ARG2, ARHGAP18, ARHGAP24, ARHGAP44, ARHGEF3, ARHGEF7, ARHGEF9, ARID3A, ARL16, ARL4D, ARMCX3, ARPP19, ARSG, ASAP1, ASB9, ASPNAT, ASRGL1, ATG13, ATG14, ATG16L1, ATG4C, ATL1, ATM, ATMIN, ATOH8, ATOSB, ATP11A, ATP2A3, ATP6V1A, ATPAF1, ATPAF2, ATRNL1, AVIL, AZI2, B3GNT2, B3GNT7, B4GALNT1, B4GALT6, BAG3, BAIAP3, BBS2, BCAS3, BCL2L11, BCO2, BDH1, BEGAIN, BEND5, BEND6, BET1, BHLHE40, BHLHE41, BIN1, BLMH, BLTP3B, BMAL1, BMF, BMI1, BNIP2, BNIP3L, BPGM, BPHL, BPIFC, BRD7, BRSK1, BTBD3, BTG3, BZW2, C12orf75, C14orf132, C14orf93, C15orf61, C16orf46, C1QL1, C1orf216, C20orf96, C21orf91, C22orf39, C2orf42, C2orf69, C3orf18, C9orf72, CA11, CAB39L, CABP7, CACNA1A, CACNA1D, CADM1, CALCOCO1, CALD1, CAMK2B, CAMKK1, CAMLG, CAMTA2, CAPRIN2, CARMIL2, CASR, CASZ1, CAVIN3, CBR1, CBX4, CBX7, CBX8, CC2D2A, CCDC117, CCDC126, CCDC149, CCDC18, CCDC28A, CCDC34, CCDC57, CCDC59, CCDC8, CCDC85B, CCL2, CCN1, CCNC, CCND1, CCND2, CCNG2, CCPG1, CCR10, CD14, CD200, CD302, CD72, CD83, CDADC1, CDC34, CDC37L1, CDC42EP4, CDC6, CDH2, CDH22, CDK14, CDK2AP2, CDK5, CDK8, CDKN1B, CDKN1C, CDKN2B, CDKN2C, CDON, CDR2, CEBPB, CEBPG, CELF2, CENATAC, CENPC, CENPL, CENPW, CEP120, CEP19, CEP250, CEP70, CEP85, CFAP20, CFAP68, CFAP70, CFAP95, CFL2, CHAC1, CHD1, CHD7, CHDH, CHL1, CHN1, CHP1, CHPF, CHPT1, CHST14, CHST2, CHST8, CHST9, CIART, CIBAR1, CIRBP, CIRSR, CISH, CKAP2, CKS1B, CLASP2, CLCN3, CLCN4, CLGN, CLIP1, CLK1, CLTRN, CMIP, CMTM7, CMTM8, CNEP1R1, CNKSR2, CNNM2, CNP, CNRIP1, CNTN5, COBLL1, COMTD1, COPS2, COQ10A, COQ8A, COX7A1, COX7A2L, CPD, CPE, CPEB1, CPEB3, CRBN, CREB3L1, CREB3L4, CREBL2, CREBRF, CRELD2, CRTAP, CRYAB, CSGALNACT2, CTNNA2, CTRB2, CTSD, CTSH, CTXN2, CXADR, CXCL16, CXXC4, CXXC5, CYB5R1, CYFIP2, CYLD, CYP27A1, CYP2U1, CYP46A1, CYS1, DAAM1, DBP, DCBLD1, DCP2, DCUN1D4, DCX, DDIT3, DDIT4, DENND11, DERL3, DEUP1, DGCR6, DGKB, DGKD, DGKE, DHCR7, DHX32, DHX33, DIP2C, DIPK1B, DIRAS1, DIRAS2, DISP3, DIXDC1, DLG2, DLG3, DMXL1, DNAH5, DNAJB1, DNAJB11, DNAJB4, DNAJB9, DNAJC18, DNAJC19, DNAJC22, DNAJC3, DNAJC4, DNM3, DOCK10, DORIP1, DPH5, DRAM1, DSTYK, DTX3, DUSP19, DUSP26, DUT, DXO, DYM, DYNC1I1, DYNLRB2, DYRK3, DZIP1, DZIP1L, E2F6, EAF2, EBAG9, EBPL, EDARADD, EDEM1, EDN3, EEF1A1, EEF1A2, EEF1AKMT3, EEF1B2, EEF1D, EEF1G, EEF2, EEIG1, EEPD1, EFHD1, EIF1B, EIF2A, EIF2AK1, EIF2D, EIF3E, EIF3H, EIF3L, EIF4A2, EIF4B, ELAVL4, ELK4, ELMO1, ELMO2, ELOVL4, EMP2, ENAH, ENDOD1, ENHO, ENO2, ENPP5, ENTPD3, EPAS1, EPB41L1, EPB41L2, EPC2, EPDR1, EPHX1, EPHX2, EPOR, ERICH2, ERICH5, ERLEC1, ERO1B, ERRFI1, ESR1, ESRP1, ETFBKMT, ETFDH, ETFRF1, ETNK2, ETS2, EVL, EXOC2, EXOC8, EXTL2, F12, FADS1, FADS2, FAHD2B, FAM117A, FAM13A, FAM13C, FAM149A, FAM161A, FAM162A, FAM168A, FAM171A1, FAM171B, FAM174A, FAM217B, FAM220A, FAM222A, FAM222B, FAM229B, FAM3C, FAM53B, FAM76A, FAM8A1, FAN1, FARP2, FASTKD1, FBXL19, FBXO16, FBXO25, FBXO32, FBXO33, FBXO48, FBXO7, FBXO8, FFAR4, FGD4, FGF9, FICD, FKBP11, FKBP14, FLCN, FLYWCH1, FMN1, FMN2, FN3K, FOXJ2, FOXN2, FOXO1, FOXO3, FOXP4, FOXRED2, FTH1, FUT8, FXYD2, G6PC2, GABARAPL1, GAD2, GADD45A, GADD45B, GALNT10, GALNT14, GAMT, GAS2L1, GCAT, GCGR, GCSH, GEM, GFM2, GGCT, GGT7, GHRL, GID4, GINS2, GINS3, GIPR, GJD2, GLCCI1, GLIS2, GLIS3, GLP1R, GLRB, GLS2, GLT8D1, GLT8D2, GMCL1, GMPR, GNA13, GNAL, GNAO1, GNAS, GNG11, GNG7, GNL3, GNPDA2, GOLGA7B, GOLGB1, GOLPH3L, GPANK1, GPD1, GPM6A, GPNMB, GPR155, GPR158, GPR19, GPR75-ASB3, GPRASP1, GPRASP3, GPRIN1, GPRIN3, GPSM1, GPT2, GPX1, GPX2, GPX4, GRAMD1A, GRB10, GREM1, GRK3, GRM4, GSN, GSTM4, GTF2IRD1, GTF3C1, GZF1, HADH, HAPLN4, HAPSTR1, HAUS4, HBP1, HDAC9, HEBP1, HERC2, HERC3, HERPUD1, HEXIM2, HEY1, HHATL, HIBADH, HILPDA, HIP1, HIPK1, HIVEP1, HIVEP2, HLF, HMBOX1, HMGB2, HMGN5, HMOX1, HOMER2, HOOK2, HOPX, HPCA, HPN, HRK, HS6ST1, HSD17B14, HSD17B4, HSD17B7, HSD17B8, HSDL1, HSF4, HSP90B1, HSPA13, HSPA1B, HSPA5, HSPB6, HSPBAP1, HYDIN, HYKK, HYOU1, IAPP, ICA1L, ICAM2, ID1, ID3, IDI1, IER3, IFT20, IGF2BP2, IGFBP4, IGFBP5, IGSF1, IGSF11, IKZF5, IL17RB, IMPDH1, ING2, INPP4B, INPP5F, INS, INS-IGF2, INSIG1, INSIG2, INSM1, INTS6L, IQSEC1, IRF2BPL, ISCA1, ISCU, ISOC1, ITGA10, ITPR2, ITPR3, ITSN1, IZUMO4, JADE1, JADE2, JAG2, JAKMIP1, JARID2, JHY, JMY, KAT2B, KAT6B, KATNAL1, KBTBD2, KBTBD6, KCNE4, KCNH2, KCNK16, KCNMA1, KCNQ2, KCTD13, KCTD14, KCTD6, KCTD7, KCTD8, KDM3A, KDM7A, KEAP1, KIAA1614, KIF13A, KIF22, KIF26B, KIF3C, KIF5A, KIRREL3, KISS1R, KLC4, KLF13, KLF9, KLHDC2, KLHDC9, KLHL2, KLHL21, KLHL24, KLHL28, KLHL29, KLHL42, KLHL5, KMT5C, KRT7, KSR2, L3HYPDH, LAD1, LANCL1, LAPTM4B, LARGE2, LARP1B, LCA5L, LDB1, LDHB, LDLRAD3, LDLRAD4, LDLRAP1, LETMD1, LGALS3, LGALS8, LIN7B, LITAF, LMO1, LNPK, LONRF2, LPAR6, LPIN3, LRATD2, LRIF1, LRP2BP, LRP3, LRRC1, LRRC14, LRRC20, LRRC4, LRRC42, LRRC45, LRRN3, LXN, LY6E, LYRM9, LYSMD2, LYSMD3, LYSMD4, LYST, LZTFL1, MACROD2, MADD, MAF, MAGT1, MAML3, MAN1A2, MAN1C1, MANF, MAP1LC3A, MAP2K5, MAP2K6, MAP3K8, MAP4K2, MAP6, MAPDA, MAPT, MAST1, MAST4, MBLAC2, MBNL3, MCC, MCCC1, MCTP2, MCUR1, MDFIC, MDP1, ME1, MED9, MEF2D, MEGF9, MEIS2, MELTF, MESP1, METTL4, METTL9, MGAT1, MIOS, MIS12, MIS18BP1, MLXIPL, MMD, MMP3, MMP7, MNS1, MOSMO, MPP1, MPP7, MPV17L2, MRAP2, MRPL34, MRS2, MSI2, MSMO1, MSN, MSTO1, MT-ATP6, MT-ATP8, MT-CO1, MT-CO2, MT-CO3, MT-CYB, MT-ND1, MT-ND2, MT-ND3, MT-ND4, MT-ND4L, MT-ND5, MT-ND6, MT2A, MTDH, MTFR1, MTMR4, MTPN, MTR, MTUS2, MXD1, MXI1, MXRA7, MYCBP2, MYOM2, MYT1L, MZF1, MZT1, N4BP3, NAB1, NACA, NADK2, NAF1, NAGPA, NALCN, NALF1, NAP1L1, NAP1L2, NAV2, NCALD, NCOA2, NCOA3, NCOR2, NDEL1, NDFIP2, NDRG1, NDRG4, NECTIN3, NEDD4L, NEFM, NEGR1, NEIL2, NEO1, NEURL2, NEXMIF, NFASC, NFE2L1, NFIL3, NFIX, NFXL1, NHERF1, NHLRC3, NIBAN2, NIN, NINJ1, NIPAL3, NISCH, NKX2-2, NKX6-1, NLK, NME3, NMNAT2, NMRK1, NMT2, NOA1, NOL3, NOL4L, NOP53, NOSTRIN, NPHP3, NPL, NPPC, NPR2, NPTX2, NQO1, NR1D1, NR1D2, NR3C1, NR4A2, NRBF2, NSMF, NTAQ1, NUAK1, NUCB2, NUDT11, NUDT7, NUDT8, NUPR1, NUS1, OCEL1, OCIAD2, OGFRL1, OLFM1, OLFM2, OMA1, ONECUT2, ORMDL3, OSBPL8, OSER1, OSGEPL1, OSGIN1, OSTC, OTUD3, OTULINL, OXA1L, OXR1, OXSM, P2RX6, P4HB, PACSIN3, PAIP2, PAN2, PARD3, PARM1, PARP2, PARVB, PCGF1, PCGF5, PCP4, PCSK1, PCTP, PCYOX1, PDE3A, PDE5A, PDE8B, PDIA4, PDIA6, PDK2, PDX1, PDZRN3, PEBP1, PEDS1, PEG3, PELI1, PELI3, PEMT, PER3, PERP, PEX11A, PEX12, PEX7, PFKFB2, PFN2, PGBD5, PGCKA1, PGM3, PGRMC2, PHACTR2, PHF1, PHF7, PHKA1, PHYH, PIERCE1, PIERCE2, PIGA, PIGP, PIGV, PIK3C2A, PIK3IP1, PIK3R3, PIKFYVE, PIM1, PINK1, PIP4P1, PIP4P2, PIPOX, PIR, PITHD1, PITPNM1, PJA2, PKD1, PKD2, PKIB, PKP2, PLCB4, PLCL2, PLCXD2, PLCXD3, PLEKHA3, PLEKHH2, PLEKHM2, PLXND1, PNPLA2, PNPLA8, PNRC1, POGLUT3, POLH, POLR1D, POLR1E, POP5, PPAT, PPIP5K1, PPM1H, PPOX, PPP1R1A, PPP1R3C, PPP2R2C, PREB, PRKACB, PRKAR1B, PRKAR2B, PRKCA, PRKCD, PRKCH, PRKRA, PRMT2IP, PROC, PROCR, PRPH, PRR7, PRRC2B, PRRT1, PRRT3, PRSS23, PRUNE2, PSD, PSD3, PSMG4, PTAR1, PTCH1, PTGR1, PTPN3, PTPN4, PTPRK, PTPRN2, PTPRS, PTPRU, QTMAN, QTRT1, RAB11FIP4, RAB24, RAB26, RAB33B, RAB39B, RAB3A, RAB3IP, RAB9B, RABGAP1L, RABGGTB, RAD9A, RAI1, RALGDS, RANBP9, RAP1GAP2, RAP2A, RAP2C, RAPH1, RARA, RARRES1, RASD1, RASGEF1A, RASGEF1B, RASGRF1, RASGRF2, RASGRP1, RASSF6, RASSF8, RAVER2, RB1CC1, RBBP6, RBBP8, RBFOX2, RBFOX3, RBM11, RBP1, RBP4, RC3H2, RCBTB1, RCBTB2, RCN2, RDH10, REEP1, REEP2, REG1B, REM2, REPIN1, REPS2, RETREG1, REX1BD, RFESD, RFX1, RFXAP, RGCC, RGL1, RGMB, RGN, RGS16, RGS9, RHCE, RHNO1, RHOBTB2, RHOBTB3, RHOD, RHOF, RIC3, RIDA, RIMKLA, RIMKLB, RIN2, RLIG1, RMND5A, RNASEH1, RNF103, RNF113A, RNF13, RNF130, RNF135, RNF157, RNF168, RNF19B, RNF2, RNF4, RNF6, RNFT1, RNFT2, ROBO1, ROBO2, ROM1, ROR1, RORB, RORC, RPH3AL, RPL10, RPL13, RPL21, RPL24, RPL29, RPL3, RPL31, RPL34, RPL35A, RPL37, RPL4, RPL5, RPL6, RPL7, RPL9, RPS12, RPS13, RPS14, RPS17, RPS18, RPS23, RPS25, RPS27, RPS3, RPS3A, RPS4X, RPS6, RPS6KA5, RRAGB, RRAGD, RSPH1, RSRP1, RUBCN, RUNX1T1, RWDD2A, RWDD2B, RXYLT1, RYBP, S100A13, SAFB2, SALL2, SAMD11, SAMD12, SAP30L, SARAF, SAT2, SAYSD1, SCAI, SCD, SCG3, SCGN, SCIN, SCN1B, SCRN3, SCTR, SDF2L1, SDHAF1, SDK2, SEC11A, SEC11C, SEC24A, SEC63, SEL1L, SELENOP, SEMA4D, SEMA6A, SEMA6D, SENP2, SENP3, SEPTIN1, SEPTIN3, SEPTIN5, SERINC1, SERP1, SERTAD4, SESN1, SETBP1, SETD6, SETD7, SETX, SGK1, SGK3, SGSM1, SH2D3C, SH3BGRL, SH3BGRL2, SH3BP5L, SHC1, SHISAL1, SHISAL2B, SIAH1, SIPA1L2, SIVA1, SLAIN2, SLC12A5, SLC18A2, SLC1A4, SLC20A1, SLC25A29, SLC25A34, SLC25A35, SLC25A36, SLC25A37, SLC25A38, SLC25A45, SLC26A2, SLC29A4, SLC2A1, SLC2A10, SLC2A13, SLC2A2, SLC30A1, SLC30A8, SLC31A2, SLC33A1, SLC35D3, SLC38A2, SLC39A14, SLC39A8, SLC43A2, SLC45A3, SLC46A3, SLC4A10, SLC4A8, SLC67A2, SLC6A17, SLC6A6, SLC6A9, SLC71A1, SLC7A5, SLC8A1, SLCO3A1, SLCO5A1, SLF1, SMAD3, SMAD7, SMAD9, SMIM1, SMIM11, SMIM18, SMPDL3A, SNAP47, SNAPC5, SNCB, SNRPN, SNX10, SNX21, SNX29, SNX5, SOBP, SOCS2, SOD3, SORL1, SPAG6, SPATA13, SPATA2, SPATS2, SPECC1, SPIDR, SPINK2, SPIRE1, SPON2, SPP1, SPRING1, SPSB3, SPTB, SPTBN2, SRD5A1, SREBF1, SRGAP3, SSC5D, SSH2, SSTR5, ST13, ST3GAL5, ST6GAL1, STAMBPL1, STEAP3, STING1, STK26, STK33, STK38L, STOX2, STX1A, STX3, SUGP1, SULF2, SUN1, SURF2, SURF4, SUSD4, SUSD6, SVIP, SWAP70, SYBU, SYNE2, SYNGR3, SYNGR4, SYT13, SYT16, SYT7, SYTL1, SYVN1, TACSTD2, TAF7, TAGLN3, TANC2, TANGO2, TAOK3, TBC1D10A, TBC1D15, TBC1D22A, TBC1D24, TBC1D4, TBC1D8, TBPL1, TCAF1, TCEA3, TCEAL6, TCERG1L, TCF4, TCP11L2, TEF, TEN1, TENT4B, TENT5C, TESK1, TFDP2, TFEB, TGDS, TGFB1, TGFBR3, TGFBR3L, THAP2, THRA, TIAM1, TIMM17A, TIMMDC1, TIMP2, TIPE1, TKT, TLE1, TMCC1, TMCC2, TMCO4, TMED6, TMEM108, TMEM109, TMEM116, TMEM123, TMEM132A, TMEM135, TMEM143, TMEM144, TMEM14C, TMEM150C, TMEM151A, TMEM167A, TMEM196, TMEM218, TMEM243, TMEM268, TMEM37, TMEM39A, TMEM41B, TMEM42, TMEM45A, TMEM50B, TMEM63C, TMEM64, TMEM97, TMOD2, TMT1A, TNFAIP8, TNFRSF11A, TNK2, TNKS2, TNRC6A, TNS2, TOB1, TOMM20, TOMM7, TP53INP2, TPD52, TPRA1, TPT1, TRAF3IP2, TRAM1, TRAM1L1, TRAPPC6B, TRIM2, TRIM37, TRIM39, TRIM41, TRIM47, TRIM7, TRIM9, TRMT9B, TRPM5, TRPS1, TSC2, TSC22D1, TSGA10, TSHZ1, TSPAN1, TSPAN13, TSPAN5, TSPAN7, TSPAN9, TSPYL1, TSPYL2, TTC21A, TTC3, TTC32, TTC39B, TTC39C, TTC7B, TTC8, TTL, TTLL7, TUBB2B, TUBD1, TUBE1, TUFT1, TUSC1, TVP23C, TWSG1, TXNRD1, UAP1, UAP1L1, UBA5, UBE2E2, UBE3C, UBE4B, UBL3, UBN2, UBTD1, UBXN10, UBXN6, UCHL1, ULK1, ULK3, UNC119, UNC50, UNC5D, UNC80, UNK, UPP1, USP1, USP2, USP51, USP6NL, VAT1, VAT1L, VEGFA, VEGFB, VMAC, VOPP1, VPS37A, VPS37C, VPS51, WARS1, WASF3, WBP1, WDR17, WDR25, WDR45, WDR53, WHAMM, WHRN, WIPI1, WIPI2, WLS, WNK2, WNT4, WSCD2, XBP1, XKR8, XPNPEP3, XPOT, XPR1, XRRA1, YEATS2, YIPF5, YPEL2, YPEL3, ZBTB17, ZBTB2, ZBTB26, ZBTB5, ZBTB8A, ZC3H10, ZC3H3, ZC3H6, ZCCHC2, ZFAND2A, ZFHX3, ZFP36L2, ZFP62, ZHX3, ZMAT1, ZMAT3, ZMIZ1, ZNF174, ZNF189, ZNF248, ZNF25, ZNF277, ZNF280D, ZNF287, ZNF32, ZNF365, ZNF395, ZNF483, ZNF503, ZNF510, ZNF518B, ZNF583, ZNF639, ZNF652, ZNF667, ZNF697, ZNF749, ZNF771, ZNF791, ZNF821, ZSCAN2

Column: mmc3.xlsx-beta_pig_mouse_markers-Supplementary_Table_2D_Enriched_marker_genes_in_pig_and_mouse_beta_cells
Caption: Supplementary_Table_3Enriched marker genes of endocrine cell types and their conservation
Genes (955): AACS, AARD, ABAT, ABCA3, ABCB10, ABCC4, ABCC5, ABHD3, ABHD5, ABI1, ABTB2, ACLY, ACOT11, ACOT8, ACOX3, ACSL4, ADAM10, ADAM23, ADCK2, ADRB2, AGBL5, AGL, AHCTF1, AHCYL1, AHCYL2, AIDA, AKAP11, ALDH6A1, ALDOC, ALG2, AMFR, AMPH, ANKRD50, ANKRD6, AP1S2, AP3B1, AP5M1, APC, APLF, APLP2, APP, ARG2, ARHGDIB, ARHGEF28, ARHGEF37, ARHGEF4, ARHGEF9, ARID1B, ARL17A, ARL4C, ARL9, ASB9, ASPNAT, ASXL2, ATMIN, ATOSB, ATP6V0D1, ATP6V1D, ATP8A2, ATP9A, ATXN7L1, AVL9, AVPI1, B3GALNT2, B3GALT2, B3GNT2, B3GNT8, BACH1, BAD, BAZ1B, BBS1, BCKDHB, BCL9, BEND7, BHLHE41, BICD1, BICDL1, BKGD, BMF, BMI1, BMPR2, BOD1, BORCS7, BRAF, BRI3, BRINP2, BROX, BTBD8, BTG1, C2CD2L, C3orf70, C6orf120, CABP7, CACNA1D, CACNB3, CADM2, CALB1, CAMK1G, CAMK2N1, CARNMT1, CARTPT, CAT, CCDC126, CCDC191, CCDC22, CCDC28A, CCDC57, CCDC6, CCDC8, CCDC85A, CD164, CD59, CD81, CD8B, CD9, CDC14B, CDC37L1, CDC42EP4, CDC73, CDH22, CDIN1, CDK14, CDK7, CDKL2, CDKN1C, CDKN3, CDR2L, CEBPB, CERKL, CFAP20DC, CFAP210, CFAP298, CFAP69, CHAC2, CHD1L, CHD5, CHGA, CHORDC1, CHST9, CIART, CIC, CIPC, CISD2, CISH, CITED1, CITED2, CLCN3, CLDN12, CLOCK, CLTRN, CLU, CMTM7, CMTM8, CNTN1, CNTN3, COA3, COBLL1, COCH, COL3A1, COLGALT2, COQ10A, COX16, COX7A1, COX7A2L, COXFA4L3, CPD, CPE, CPEB4, CPNE5, CREBL2, CREBRF, CREG1, CRIM1, CRIP1, CRKL, CRY2, CRYL1, CRYZ, CSAD, CSDC2, CSE1L, CSRP1, CTBP2, CTNNBIP1, CTSO, CXADR, CYB561, CYB5B, CYP2U1, CYP51A1, CYS1, DAAM1, DAPK1, DAZAP2, DBI, DBP, DCAF7, DCX, DCXR, DDAH1, DDIT3, DDTL, DDX41, DECR1, DENND2A, DENND4C, DGKB, DGKG, DGKH, DHDH, DHRS13, DHRS3, DHRS7, DIPK2A, DLC1, DNAJA4, DNAJB1, DNAJB9, DNAJC21, DNAJC24, DNAL4, DNMT3A, DOCK10, DOK4, DPF2, DPY19L3, DPYD, DPYSL2, DPYSL3, DRAM2, DST, DSTYK, DTNB, DUS1L, DUSP1, DUSP15, DUSP16, DUSP4, DUSP7, DYNLL2, DYNLT2B, DZIP1L, ECHDC3, EEF1AKMT2, EEIG1, EFCAB14, EFNB2, EFNB3, EFR3A, EIF4A2, EIF5A2, ELAVL4, ELMO1, ELMO2, ELMO3, ELP4, EMB, EML4, ENAH, ENKUR, ENPP2, ENPP5, EPB41L3, EPB41L4A, EPB41L4B, ERICH1, ERICH3, ERO1B, ERP27, ESCO1, ESM1, ETNK1, EXO5, EXTL3, FAIM2, FAM117A, FAM185A, FAM20B, FAM222A, FAM241A, FAM3C, FAM91A1, FASN, FBXO21, FBXO31, FBXO33, FBXO48, FBXW7, FBXW9, FERRY3, FGD4, FH, FHL1, FICD, FKBP14, FKBP5, FLCN, FLNB, FLYWCH2, FMR1, FNIP1, FOXN3, FOXO1, FSAF1, FUCA2, FXYD1, FXYD2, FYCO1, FZD1, FZD7, G6PC2, GABARAPL1, GAD2, GADD45A, GALNT18, GATM, GCDH, GCNT4, GFPT1, GGA2, GGH, GGPS1, GHSR, GJD2, GLA, GLCCI1, GLIS3, GLMP, GNE, GNPDA1, GNPTAB, GOLGA4, GOLGB1, GOLM1, GOLM2, GOLPH3, GPALPP1, GPC1, GPC3, GPLD1, GPR158, GPX4, GRAMD2B, GRIK4, GRK3, GSE1, GSKIP, GUCD1, H2AJ, HADH, HAPSTR1, HDAC6, HERC1, HERC3, HHATL, HIGD1A, HLF, HMGCLL1, HMGCS1, HOOK2, HOPX, HP1BP3, HPCA, HPGD, HSD3B7, HSDL1, HSPA12A, HSPA1B, HSPB1, HSPH1, ID1, ID2, ID3, IFT54, IFT88, IGF1R, IGFALS, IGSF5, IL13RA1, IL17D, IL1R1, IL34, IL6R, IL6ST, ING1, INHBA, INS, IQSEC2, IQSEC3, IRF2BP2, ITGAV, ITGB6, ITGBL1, ITM2B, ITPK1, JADE2, JAK1, JAM2, KAT2B, KATNAL1, KCNC3, KCNH6, KCNK1, KCNMA1, KCTD16, KCTD6, KHDRBS3, KHK, KIAA0513, KIAA0753, KIAA1191, KIF13A, KIF1B, KIF3B, KIF5C, KLF9, KLHDC8B, KLHL13, KLHL2, KLHL23, KLHL29, KLHL7, KMO, KMT5A, KPNA4, KRT80, KSR2, LAD1, LAMC1, LARP1, LARP4, LBH, LETMD1, LGR4, LIN52, LINGO1, LMO1, LNPK, LONRF1, LONRF2, LRCH1, LRP12, LRRC56, LRRC8C, LRRFIP2, LRRN3, LRRTM4, LSM14B, LSS, LTBP4, LUZP1, LYSET, LZTS3, M6PR, MAMDC2, MAML2, MAP1A, MAP1LC3A, MAP1LC3B, MAP2K1, MAP4K5, MAP7, MAPK1, MAPK10, MAPK6, MAPKAPK3, MAPRE3, MARCHF4, MARCHF5, MARK1, MATCAP2, MBNL1, MBP, MCCC2, MCRIP1, MCUR1, MDFIC, MED13L, MED27, MED9, MEGF11, MEGF9, MEIS2, METTL14, METTL27, MIB1, MICU3, MITF, MLXIPL, MMP11, MMP15, MMUT, MOSPD2, MPND, MPPE1, MRPS33, MSC, MSI2, MSMO1, MSN, MSRB1, MSRB2, MT-ATP6, MT-CYB, MT2A, MTA3, MTFR1L, MTMR3, MTPN, MTRF1L, MTSS2, MUC1, MUL1, MVK, MXRA7, MYD88, MYH14, MYLIP, MYO3A, MZF1, NAA40, NABP2, NACC2, NAF1, NALCN, NAPRT, NARF, NARS1, NAT9, NCAM1, NCK1, NCOA6, NDRG1, NEBL, NEGR1, NEO1, NF2, NFE2L1, NFKBIB, NFS1, NGB, NHLRC3, NKX6-1, NLK, NOP53, NPAS4, NPAT, NPPC, NPTXR, NR1D1, NR1D2, NR3C1, NRBP2, NRCAM, NREP, NSG2, NT5C2, NT5E, NUDT16L1, NUDT7, NUP58, NYAP2, OPCML, OPTN, ORMDL1, ORMDL3, OSBPL3, OSBPL5, OSCP1, OSTM1, OTUD3, OXCT1, P2RY1, PABPC5, PACSIN2, PAK1, PALM2AKAP2, PAQR3, PARD6B, PATL1, PAX6, PBX2, PCBD1, PCBP3, PCDH17, PCOLCE, PCP4, PCSK1, PDCD7, PDK3, PDLIM5, PDP1, PDX1, PEDS1, PELI3, PER2, PER3, PEX3, PEX5L, PEX7, PGAM5, PGP, PGRMC1, PHACTR1, PHF1, PHF10, PI4KA, PIGA, PIGM, PIK3IP1, PIM2, PKIB, PKN2, PKNOX1, PKP4, PLAGL1, PLAGL2, PLCB1, PLCG2, PLCL2, PLCXD3, PLEKHF2, PLS1, PLSCR1, PM20D2, PNRC2, POLH, POM121, PPFIBP1, PPIL2, PPIP5K2, PPM1E, PPM1K, PPP1R1A, PPP1R36, PPP2R1B, PPP2R5A, PPP6R3, PRDX5, PREB, PRKAB2, PRKACA, PROSER1, PRXL2C, PSEN2, PTDSS2, PTGER3, PTGER4, PTGR3, PTK7, PTPN1, PTPRD, PTPRF, PTPRG, PTPRK, PTPRU, RAB11FIP2, RAB11FIP4, RAB23, RAB27A, RAB29, RAB32, RAB39A, RAB5C, RAD21, RALGAPA2, RALGAPB, RALGDS, RANBP2, RAP1B, RAP1GAP, RAP2C, RAPGEF5, RASGEF1B, RASGRF1, RASSF3, RASSF7, RB1, RBL2, RBM38, RBM47, RBMS1, RCAN3, RCOR1, RECK, RELL2, REM2, RENBP, REPS2, RERG, RFC5, RGL1, RGS17, RHEB, RHOD, RHOF, RHOQ, RHPN2, RIC8B, RIMKLB, RIMOC1, RLF, RNF130, RNF14, RNF145, RNF170, RNF220, RNF38, RNF41, RNF44, RNFT2, RPGR, RPN2, RPP25, RPS6KA5, RTN4, RTN4RL1, RUNX1T1, RXRA, S100A13, SACK1F, SACK1G, SAMD11, SAMD12, SCRN3, SDF2L1, SELENOM, SEPTIN8, SERGEF, SERINC3, SERINC5, SESN3, SETD3, SETD7, SETDB2, SFT2D2, SGPL1, SGSM2, SH3BP5, SH3GL3, SH3RF3, SH3YL1, SHISAL1, SIDT1, SIGIRR, SIK2, SIPA1L1, SIPA1L2, SIRPA, SIRT2, SLC16A11, SLC16A12, SLC17A9, SLC19A2, SLC25A13, SLC25A24, SLC25A25, SLC25A29, SLC25A34, SLC2A13, SLC2A2, SLC30A8, SLC35B3, SLC35D3, SLC46A3, SLC4A8, SLC5A6, SLC6A17, SLC6A6, SLC6A8, SLC7A1, SLC8A1, SLC9A2, SLMAP, SMAD5, SMAD9, SMC5, SMG6, SMOC1, SMS, SNAP23, SNRNP70, SNTB2, SNTG1, SNX18, SNX21, SNX25, SOAT1, SOCS2, SORL1, SOWAHA, SP4, SPATA13, SPATA6, SPOCK1, SPOCK3, SPP1, SPRING1, SPTB, SPTBN1, SREBF1, SREBF2, SRFBP1, ST13, ST3GAL6, ST7, ST8SIA5, STARD4, STAT2, STEAP1, STEAP2, STIM2, STK33, STON1, STT3B, STXBP1, STXBP5, SUZ12, SYDE2, SYNDIG1L, SYNJ1, SYNJ2, SYT7, TAF4, TAF5L, TAOK3, TATDN2, TBC1D22B, TBC1D8, TEKT4, TENT4B, TESC, TFDP1, TFDP2, TFPI2, TFRC, TGFBR1, TH, THRB, TJP1, TLCD3A, TLE1, TLE3, TMCC3, TMED5, TMEM106B, TMEM107, TMEM123, TMEM135, TMEM170A, TMEM38B, TMEM50B, TMEM52, TMEM62, TMEM64, TMEM65, TMEM67, TMEM87A, TNFAIP8, TNPO1, TNRC6A, TNRC6C, TNS3, TOB2, TOR1AIP1, TP53I11, TP53INP2, TPPP, TPPP3, TPST2, TRAF3, TRAK1, TRAK2, TRIM24, TRIM37, TRIM41, TRIM8, TRMT13, TRMT9B, TRPC1, TRPS1, TSHZ1, TSR1, TSSC4, TTBK2, TTC39C, TTC7A, TTC7B, TTYH2, TULP3, TVP23C, UBAP2, UBE2A, UBE2D1, UBL3, UBN1, UBR3, UBTD1, UCHL5, UGP2, UNC13B, UNC5B, UNC80, UPF3A, USP2, USP32, USP36, USP53, USP6NL, UTP18, UTRN, VAC14, VAT1L, VAV3, VEGFA, VEGFB, VLDLR, VPS53, VPS54, VRK3, WASF3, WDR77, WFDC1, WIPF2, WNT4, WSCD2, YTHDF3, YWHAQ, ZBTB18, ZBTB33, ZBTB45, ZBTB47, ZBTB7A, ZC3H3, ZDHHC13, ZDHHC2, ZDHHC24, ZDHHC9, ZFHX2, ZFHX3, ZFP36L2, ZFYVE21, ZFYVE9, ZHX1, ZKSCAN1, ZMAT3, ZNF395, ZNF451, ZNF503, ZNF516, ZNF655, ZNF711, ZNF775, ZNRF2, ZYG11B

Column: mmc3.xlsx-delta_human_marker_conservation-Supplementary_Table_2E_Conservation_of_human_enriched_marker_genes_in_delta_cells
Caption: Supplementary_Table_3Enriched marker genes of endocrine cell types and their conservation
Genes (936): ABCA5, ABCC9, ABHD16A, ABR, ACAP2, ACOT11, ACOT4, ACOT7, ACSL1, ACTN1, ACTR3C, ACVR1B, ACVR2A, ADD3, ADGRA1, ADGRL2, ADGRV1, ADSS1, AFAP1, AGAP3, AGBL3, AGBL4, AGFG2, AGPAT4, AGTR1, AK1, AK5, AKAP12, AKAP13, AKAP7, ALAS1, ALDH2, ALDH7A1, ALG14, AMIGO2, AMOTL1, AMPD3, AMPH, ANK3, ANKRD44, ANKS1B, AOX1, AP1M2, AP4M1, APBB1IP, APLP2, APOO, AQP3, ARC, ARF5, ARFGEF3, ARG2, ARHGAP18, ARHGAP32, ARHGAP44, ARHGEF18, ARHGEF28, ARHGEF40, ARID4A, ARL13B, ARL4D, ARL6, ARMC2, ARNT2, ARRDC3, ARSB, ASB4, ASGR1, ASPHD2, ASRGL1, ATCAY, ATP2B4, ATP5PD, ATXN10, AVEN, AXIN1, B3GNT2, B9D1, BAALC, BAIAP2L1, BAIAP3, BAMBI, BANK1, BBX, BCAR3, BCL7A, BDH1, BDH2, BEND6, BEX1, BEX3, BHLHE41, BMERB1, BMP2, BOC, BPNT1, BTG2, C11orf96, C19orf81, C1QTNF4, C2CD3, C5orf63, C6orf141, CA8, CABP7, CACNA2D1, CACNA2D2, CACNA2D3, CADM1, CADM2, CADM4, CALB1, CALCB, CALD1, CAMK1D, CAMK2B, CAP2, CAPSL, CARD10, CARD11, CARHSP1, CASD1, CASR, CASZ1, CAV2, CAVIN3, CBLN4, CBR1, CCDC125, CCDC28B, CCDC34, CCDC61, CCDC74B, CCKBR, CD40, CD47, CD59, CD68, CD72, CD9, CDC50A, CDC5L, CDCP1, CDK14, CDK2AP1, CDK5, CDO1, CDON, CEACAM1, CELF4, CELSR2, CEMIP2, CEP170, CEP41, CERS6, CFAP119, CFAP126, CFAP184, CFAP276, CFAP36, CFAP44, CFAP53, CFAP90, CGN, CHD5, CHGB, CHLSN, CHN2, CHST10, CHST2, CIDEB, CLCN5, CLCN7, CLPB, CLSTN1, CLSTN3, CMSS1, CNN3, CNTLN, COL6A2, CORO2A, COXFA4L3, CPB1, CPLANE2, CPNE4, CRAT, CRIM1, CRIP1, CSTF3, CTDSPL, CTNNAL1, CTNNBIP1, CTNND2, CTSC, CTSO, CTTNBP2, CTTNBP2NL, CTXN1, CUX1, CWC27, CXADR, CXCL12, CXXC5, CYB5R4, CYBA, CYFIP2, CYRIB, DAB1, DBN1, DCAF13, DCX, DDAH2, DECR1, DENND5B, DEPTOR, DGKH, DHCR24, DHRS3, DHRS4L2, DHRS7, DIPK2A, DISP1, DLG3, DLL4, DMD, DMPK, DNAJB5, DNAJC22, DNALI1, DPP10, DPYSL3, DRC3, DSCAML1, DSEL, DUSP10, DUSP18, DUSP6, DYNC2H1, E2F5, ECI2, EDN3, EEIG1, EEIG2, EFEMP2, EFNB3, EGR1, EGR2, EGR4, EHF, ELAVL4, ELK3, ELOVL4, EMB, EML6, EMP2, ENKUR, EPB41L2, EPCAM, EPCIP, EPHA2, EPHB2, EPHB6, EPHX2, EPS8L2, ERICH3, ERN1, ETFB, ETV1, EVA1B, EXOC6, EXT1, F3, F5, FAM110C, FAM149A, FAM227A, FAM3B, FANCF, FANCL, FANK1, FBLN7, FBXL16, FBXO3, FBXO32, FBXO41, FCGRT, FFAR4, FGB, FGD6, FGF12, FGF14, FGFR1, FGGY, FHOD3, FILIP1L, FKBP7, FLRT2, FLVCR1, FMO5, FNDC3A, FNDC4, FOS, FOXP1, FRK, FRZB, FSTL3, FTO, FUCA1, FXYD6, FZD3, FZD5, G0S2, G6PC3, GABRB3, GABRG2, GAD2, GAL, GAL3ST1, GALE, GALK1, GALNT18, GALNT2, GAP43, GAREM1, GAS2, GAST, GATM, GBA2, GCH1, GCNT2, GDF15, GFOD1, GINS2, GLIPR1, GLIPR2, GLRB, GLRX, GNG12, GNPNAT1, GPC6, GPR160, GPR162, GPR19, GPR68, GPX3, GPX7, GRAMD1A, GRAMD1B, GRB14, GRK2, GSAP, GSTM4, GTF3A, GULP1, H3-5, HAP1, HAUS1, HCN4, HENMT1, HEPACAM2, HES6, HEY1, HHEX, HID1, HLCS, HMGN2, HNF4A, HOOK3, HPCAL1, HPGD, HPN, HS3ST1, HS3ST2, HSD17B7, HSPA12A, ICA1L, ICAM2, ID2, IDS, IER5L, IFI27L2, IFI44, IFT25, IGFBP4, IGFBP5, IGFBPL1, IL13RA1, ILDR2, IMPA2, INPP1, INPP4B, INSM1, IQCE, IQGAP2, IRS1, ISL1, ISYNA1, ITGA10, ITGA2, ITGA6, ITGB1, ITGB6, ITGB8, ITM2C, ITPR3, JAG1, JAM3, JHY, JUNB, JUP, KANK1, KCNC2, KCNC4, KCNH2, KCNIP1, KCNJ2, KCNJ8, KCNK12, KCNK6, KCNN3, KCNT2, KCTD17, KCTD8, KDM6B, KIAA1217, KIAA1549, KIF13B, KIF16B, KIF3C, KIF5A, KIF9, KIFAP3, KLF3, KLF5, KLHDC8B, KRT18, KRT8, KRT80, KYAT3, LACTB2, LAMB3, LAMC2, LARP6, LCORL, LDAF1, LDLRAD4, LEO1, LEPR, LEPROT, LGR4, LIAT1, LIF, LIMD2, LIN7A, LITAF, LLGL2, LMF1, LONRF2, LOXL1, LPCAT1, LPIN1, LPIN2, LRATD2, LRCH2, LRFN5, LRMDA, LRP10, LRP6, LRRC20, LRRC34, LRRC42, LRRC49, LRRC4C, LRRC8A, LRRC8C, LRRIQ1, LRRN2, LY6H, LY96, MAB21L4, MACIR, MAD1L1, MAGEL2, MAL2, MALL, MAML2, MAN2A1, MAOA, MAP1B, MAP6, MAP9, MAPK13, MAPKBP1, MARCHF3, MARCHF4, MARCKSL1, MBOAT2, MCC, MDFIC, MDK, ME3, MEGF11, MEIS1, MEST, MET, METTL25, MFSD2A, MGAT5, MGST2, MICALL2, MID1, MLEC, MMP24, MOB3B, MOV10, MPV17L, MRAS, MRPL23, MRPS28, MRTFA, MRTFB, MSN, MSRA, MSRB1, MSRB2, MTMR11, MTURN, MTUS1, MVB12A, MYH9, MYO1E, NAAA, NAB2, NBN, NCAM1, NCKAP5, NCOA7, NCS1, NDRG2, NDRG4, NDST1, NEDD1, NEGR1, NEIL1, NHSL3, NICOL1, NIPAL2, NME5, NMI, NOL4, NPHP1, NPHP4, NPTXR, NR5A2, NRG1, NRM, NRP2, NRXN3, NSMCE1, NTNG1, NTPCR, NTRK2, NUDT9, NUPR1, OBSL1, OCIAD2, ODAD3, OGFRL1, OLFM2, OXCT1, PAIP2B, PAK1, PAK3, PALM, PAPPA2, PAQR8, PARG, PARP4, PARP8, PBX1, PBX3, PBXIP1, PCDH1, PCDH9, PCK1, PCLO, PCP4, PCSK1, PDGFB, PDLIM3, PDLIM4, PDLIM7, PDX1, PDZRN3, PELI1, PET100, PFKP, PGM2L1, PHF2, PHKA1, PHLDA2, PIGK, PIH1D2, PIK3CD, PIK3R1, PIPOX, PJA1, PKIB, PKM, PKP4, PLAC8, PLAUR, PLEC, PLEK2, PLEKHA2, PLEKHA5, PLEKHB1, PLEKHG3, PLEKHG6, PLPP2, PLS3, PLSCR4, PLXNA2, PLXNB1, PLXNB2, PLXNC1, PMEPA1, PNRC2, POLD4, POMT1, PON2, PPFIA2, PPFIBP1, PPL, PPP1R12B, PPP1R14B, PPP4R4, PRDX2, PRICKLE1, PRICKLE2, PRKACB, PRLR, PRMT1, PRMT7, PROCR, PROS1, PROSER3, PROX1, PRSS23, PSIP1, PSMD2, PSME2, PSRC1, PTGFRN, PTK2B, PTK7, PTPA, PTPRF, PTPRK, PTPRM, PTPRU, PTTG1IP, PWWP2A, PYCARD, QDPR, QSOX1, QTMAN, RAB11A, RAB12, RAB17, RAB20, RAB30, RABGAP1L, RAC2, RADX, RAI14, RASSF6, RBBP8, RBM38, RBMS1, RBP1, RBP4, RBPMS, RCAN1, RFX6, RGS2, RGS20, RGS9, RHOBTB3, RHOC, RHOD, RHOU, RIBC1, RIF1, RIPPLY3, RLN2, RND1, RND2, RNF121, RNF128, RNF43, ROGDI, RORA, RORB, RPGR, RPGRIP1L, RPN2, RPP40, RTKN2, RTL5, RTL6, RUNX1, RUNX1T1, S100A10, S100A11, S100A13, S100A16, S100A2, S100A6, S100B, SAMD15, SAMD5, SASH1, SCARB2, SCCPDH, SCN9A, SCRN1, SCTR, SDC4, SDCBP2, SDK1, SEC11C, SEC14L2, SEL1L3, SELENOM, SELENOP, SEMA3E, SEMA4D, SERPINA1, SERPINI1, SESN3, SETBP1, SEZ6, SFMBT2, SFRP1, SFXN5, SGSM3, SH2D3C, SH3BGRL3, SH3BP5, SH3D19, SHB, SHISA4, SIK1, SIM1, SIPA1L1, SIPA1L2, SLC16A2, SLC18B1, SLC25A5, SLC35E4, SLC44A3, SLC44A4, SLC4A3, SLC4A4, SLC6A8, SLC7A4, SLC7A5, SLC9A9, SLCO5A1, SLITRK6, SMAD3, SMC6, SMG6, SMIM18, SMOX, SMPD3, SMS, SNAP25, SNF8, SNX18, SORD, SORL1, SOX4, SOX9, SPA17, SPATA13, SPATA17, SPATA6, SPATS2L, SPDL1, SPECC1, SPINT1, SPOCK1, SPON2, SPSB1, SPTAN1, SPTBN1, SPTBN2, SQOR, SRGAP1, SSPN, SST, ST14, ST3GAL1, ST6GAL1, ST6GALNAC4, ST6GALNAC5, STAMBPL1, STARD10, STAU2, STEAP1, STEAP3, STIM2, STING1, STK33, STMN1, STRADB, STXBP4, SULF2, SVIL, SVIP, SVOP, SYNE2, SYT1, SYT13, SYT17, SYTL2, TAF10, TAGLN3, TAMALIN, TAPBPL, TAX1BP3, TBC1D1, TBXAS1, TCEAL6, TCEAL7, TCF4, TCF7L2, TCN2, TDRP, TEAD1, TECR, TEKT2, TENM2, TENM3, TESC, TEX9, TGFBR1, TGIF1, THRB, THSD7A, TJP1, TJP2, TM4SF1, TMCC2, TMED6, TMED8, TMEM130, TMEM144, TMEM154, TMEM237, TMEM47, TMEM51, TMEM53, TMEM59L, TMEM63C, TMEM8B, TMEM98, TMSB4X, TMX4, TNFAIP3, TNFRSF12A, TOM1L2, TP53I11, TPBG, TPCN1, TPD52, TPGS2, TPM1, TPPP3, TRAF3, TRAF4, TRIM14, TRIM47, TRRAP, TSPAN15, TSPAN6, TSPO, TST, TTC12, TTC3, TTC39B, TTC9, TUBA4A, UBA1, UCHL1, UCP2, UGT8, UNC5B, UNC5D, USH1C, USP13, UXS1, VAMP5, VASH1, VAT1L, VEGFC, VIM, VMP1, VPS16, VPS37D, VSNL1, VWA1, VWA8, WASF3, WEE1, WNK2, WNT7B, WSCD1, XRCC4, XRCC5, YLPM1, YPEL3, ZBTB16, ZC3H12A, ZFHX2, ZFHX3, ZKSCAN1, ZNF365, ZNF428, ZNF511, ZNF710, ZNRF2, ZSCAN2, ZXDC
